Paper: PMC8898985 (part 1 of 12)
Source: Rummagene, which extracts columns of genes from supplementary tables. Genes are given as human symbols even where the study used another organism, and not in the table's order.

Column: NIHMS1734801-supplement-1734801_Supp_table.xlsx-1B-Manuscript_Donor_ID
Caption: at WiCell confirmed normal karyotype of all donor lines. Donor meta-data are included in **Supplementary Table 1A**
Genes (9): BBS9 C12orf57 C3 C4A C5 C6 C9 PLAC8 SUPT20H

Column: NIHMS1734801-supplement-1734801_Supp_table.xlsx-2-Gene
Caption: at WiCell confirmed normal karyotype of all donor lines. Donor meta-data are included in **Supplementary Table 1A**
Genes (12): DDC EN2 FOXA2 LMX1A MAP2 MSX1 OTX2 PITX3 SLC18A2 SLC6A3 SYN1 TH

Column: NIHMS1734801-supplement-1734801_Supp_table.xlsx-3-Antibody
Caption: at WiCell confirmed normal karyotype of all donor lines. Donor meta-data are included in **Supplementary Table 1A**
Genes (7): KCNJ6 MAP2 OTX2 RBFOX3 SLC6A3 SYN1 TH

Column: NIHMS1734801-supplement-1734801_Supp_table.xlsx-5A-astrocytes_ependymal
Caption: at WiCell confirmed normal karyotype of all donor lines. Donor meta-data are included in **Supplementary Table 1A**
Genes (149): AASS ABHD3 ACOT11 ACOX2 ACSBG1 ADHFE1 ADORA2B AK7 AKAP14 ALDOC ALPK1 APOE AQP4 AQP9 ASPG ATOH8 ATP1A2 ATP1A4 BBOX1 BCO2 BDH2 BMPR1B BTBD17 C1QTNF3 CALML4 CCDC121 CCDC190 CFAP161 CFAP73 CHRDL1 CIDEB CIMAP1B CIMAP1C CIMIP2B CLDN10 CLIC6 CLU CRIPTO CRYGN DBX2 DCDC2B DIO2 DMRT3 DNALI1 DRC12 DSC3 DYNLRB2 DYNLT4 ENTPD2 EVA1A EZR FAM107A FAM20A FAM227B FBXL13 FBXO43 FXYD1 GFAP GJA1 GLDC GPR37L1 GRIN2C GSTM1 GTSF1L HDC HOPX HSD11B1 HTRA1 KCNE2 KLHDC7A KRT15 LBP LCAT LGI4 LRRC18 LRRC34 MIA MLC1 MYOC MYOZ2 NAPRT NAT8 NHERF1 NME8 NME9 NQO1 NTMT2 NTSR2 NWD1 ODAD2 PAPSS2 PDK4 PHKG1 PLA2G5 PLA2G7 PLET1 PLPP3 PM20D1 PPP1R36 PPP1R3C PPP1R3G PRDX6 RARRES1 RD3 RDH5 RETSAT RFTN2 RNASE1 S100A1 S1PR1 SCARA3 SCD SCTR SDC4 SERPINF1 SFXN5 SGCG SLC14A1 SLC1A2 SLC1A3 SLC25A18 SLC25A21 SLC28A3 SLC2A12 SLC36A2 SLC38A3 SLC39A12 SLC4A5 SLC6A19 SLC7A2 SNTN SPACA9 SPATA3 SPATC1 STOML3 TEKT3 TLR3 TMEM212 TMEM52 TMEM72 TMEM82 TMPRSS11A TTPA TTR UCMA UCP3 UNC5CL UPK2 ZP3

Column: NIHMS1734801-supplement-1734801_Supp_table.xlsx-5A-Dopaminergic_Adult
Caption: at WiCell confirmed normal karyotype of all donor lines. Donor meta-data are included in **Supplementary Table 1A**
Genes (143): A2ML1 ABHD15 ACOXL ADRB3 ALDH1A1 AMOTL1 ANKRD34B ANO2 ANO7 ANXA1 APBA1 APOH ASL ASPSCR1 ATP2A3 BNC2 CADPS2 CALB2 CAST CCDC171 CD2 CHAD CHRM5 CHRNA4 CHRNA5 CHRNA6 CHRNB3 CLGN CNDP1 CNGA4 CNTNAP4 COL25A1 COLGALT2 CORO1A CPLX1 CPNE7 CRHR1 CTXN3 CUBN DDC DEPDC7 DLK1 DPEP1 DRD2 ELOVL3 EN1 F2R FAM167A FGF10 FGF13 FGF20 FGL2 GADL1 GCH1 GDF3 GDF5 GHSR GKN1 GLDN GLRA3 GP2 GPHA2 GPX2 GRIP2 GRP GTF2A1L GUCY2C HAAO HCRTR1 HSD17B2 IL13RA1 ITGAE KANK4 KCND3 KCNN3 KCNS3 KLHDC8A KLHL1 KRT1 KYNU LINC02210-CRHR1 LIX1 LRRC3B LRRC55 LRRD1 MARVELD3 MBOAT1 MCTP2 MIMS2 MRAP NDNF NPBWR1 NPW NTF3 NTSR1 NWD2 OPRK1 OTOR PAPPA PLCG2 PLCXD2 PLEKHA7 POLD4 PRIMA1 PWWP3B RET ROPN1 RREB1 RUVBL2 SDC2 SGCD SLC10A4 SLC16A3 SLC18A2 SLC39A4 SLC68A1 SLC6A3 SLCO2A1 SNCG SPMAP2 SPX SRPX2 STBD1 SV2C TACR3 TH TLL1 TMEM207 TMEM255A TMEM26 TMEM268 TOMM6 TRPC6 TSTD1 TWIST2 TYRP1 UBL7 VAT1 VILL VWC2L VWCE WNT10B ZAR1

Column: NIHMS1734801-supplement-1734801_Supp_table.xlsx-5A-Dopaminergic_Neuroblast
Caption: at WiCell confirmed normal karyotype of all donor lines. Donor meta-data are included in **Supplementary Table 1A**
Genes (126): ACTL9 ADPRHL1 ADRA2B AGBL1 AGXT ALG12 AMBN ANKMY1 AOC1 ARSI ATP2C2 ATP4B BNC2 BPIFB3 BST1 CABP5 CBLN1 CCDC63 CD72 CFB CLCNKB CLEC4F CNGB3 CNPY1 COL6A6 CXCR4 DHX58 DISC1 DMRTA2 DOK6 DRAXIN DYDC2 EBF2 EBF3 EN2 EPB42 EPS8L3 ERICH4 FCGBP FGF6 FHDC1 FOXA1 FOXA2 FSCN2 GCM1 GNAT1 GNMT GPC2 GPR141 HAL HEPACAM2 HSPB9 HTRA4 IAPP ICOS IGFBPL1 IL20RA JHY KCNJ15 KLHL3 KLHL35 KNCN LMX1A LRRC25 MAB21L1 MAPK13 MARVELD3 MBL2 MORC1 MROH8 NEUROG3 NHLH1 NHLH2 NKX2-6 NOD2 NR4A2 NRG4 PCDHGA10 PDE6A PDZRN3 PGAP3 PGLYRP2 PITX3 PKDREJ PLA2G4D POU2AF1 PRSS33 PRSS38 PRSS55 PSAPL1 PTGIR PTPRCAP RAB44 RIBC1 RP1L1 SAMD11 SEC31B SERPINA11 SH2D2A SIT1 SIX1 SLC25A41 SLC30A2 SOST SPEM1 SPMAP2L SPTA1 SYCE1 TEAD4 TM4SF5 TMEM207 TMEM72 TNFRSF8 TRIM15 TRIM31 TTC24 UBALD2 UCP3 UNCX VGLL2 VPREB3 WNT1 WNT10B WNT9B XIRP1 ZBTB37

Column: NIHMS1734801-supplement-1734801_Supp_table.xlsx-5A-Embryonic_Dopaminergic_Neuron
Caption: at WiCell confirmed normal karyotype of all donor lines. Donor meta-data are included in **Supplementary Table 1A**
Genes (137): AADAC ACP7 ADAD2 ADCY10 ADPRHL1 AGBL1 AGXT2 AIPL1 ALDH1A1 ALPK3 ANKMY1 APOBEC2 ATP12A ATP6V0D2 ATP8B3 BANF2 BHMT2 BNC1 BNC2 BPIFB1 BTNL2 CABYR CACNA1F CCDC110 CCDC38 CCER2 CES4A CETN1 CLDN17 CLDN23 CNPY1 COL4A4 CPLX4 CRYBG2 CUBN CXCL17 DENND2C DIO3 DMRTB1 DNASE1 DRAXIN DSC1 EN1 EN2 ERICH4 FAM124B FAM170A FAM217A FASLG FCRL5 FER1L5 FFAR2 FGA FMO4 FOXA1 FOXN4 FUT2 GABRR1 GBGT1 GDF11 GNAT2 GPR139 GPR143 GPR52 GPX5 HCN4 IL12RB2 IL20RA IL5RA IRX4 KBTBD12 KLHL35 KLK15 KRT40 LEFTY1 LMBR1L LMX1B LRRC39 LY9 MAP7D3 METTL21C MGST2 MROH9 MS4A15 NCMAP NOBOX NOS2 NOXA1 NT5C1B OAS3 OLIG3 OLR1 OPTC PATL2 PBX1 PDE4C PFN3 PIK3C2G PITX3 PNLDC1 POM121L2 PTPRU RAD51B RAG1 RBP3 RHBG RP1L1 SACK1B SATL1 SCN11A SEC31B SELE SERPINE3 SFN SH2D7 SLA2 SLAMF8 SLC12A3 SLC15A5 SLC17A2 SLC22A13 SLC4A11 SLC5A12 SLC9C1 SPMIP9 TARBP1 TAT TEX44 TGM5 UCN3 UPRT USH2A VAV2 XIRP1 XKR9 YBX2 ZAN

Column: NIHMS1734801-supplement-1734801_Supp_table.xlsx-5A-Embryonic_GABAergic_Neuron
Caption: at WiCell confirmed normal karyotype of all donor lines. Donor meta-data are included in **Supplementary Table 1A**
Genes (145): AADAT ABLIM3 ACAP1 ADAMTS18 ADCY10 AGBL1 AP1M2 APOC4 AQP6 ASB18 ASB5 B3GNT5 BARHL2 BDKRB2 BHLHE23 BPIFA2 BPIFB2 BPIFB6 BTLA BTNL9 CALCA CARD11 CASP3 CASP7 CATSPER4 CCDC152 CCDC158 CCR8 CDC50B CDH23 CDHR1 CIMIP4 CKMT2 CLDN6 CLEC12B CNGA2 CRYGB CXADR CXCL13 CYP4B1 DHRS7C DPYS DYDC1 ELOVL3 EPHA8 EVX1 FAM131C FAM162B FBP2 FGR FOXD4 G6PC2 GATA3 GDF3 GDPD4 GFRAL GJB3 HAS3 HOXB1 IFNLR1 IKZF1 IRX1 IRX2 IRX3 IRX4 ISL2 KBTBD12 KCNA10 KCNV2 KLK15 KLK4 KLK7 KRT7 KRT81 L3MBTL4 LCK LHB LHX1 LHX9 LIPI MAB21L1 MAB21L2 MCEMP1 MESP1 MISP MROH2B NANOS3 NEUROG3 NKD2 NR5A2 NT5C1A NXNL2 OASL ODF4 OTOP3 PAX3 PCDHGA12 PCDHGA9 PJVK PKLR PLA2G2F POU4F2 PPP3R2 PRDM6 PRSS27 RASEF RNF152 SACK1G SALL4 SCN11A SH2D4B SHOX2 SLC22A13 SLC36A3 SLC38A8 SOX14 SPAM1 SPATA32 SPATA9 SPINK13 ST6GALNAC1 ST8SIA2 TAAR2 TACSTD2 TAFA4 TAL1 TAS1R1 TAT TEKT5 TEX44 TFAP2A TFAP2B TFAP2D TMEM139 TRIM60 TRIM67 TSKS TTC24 VASH2 VSX2 WFDC9 WT1 ZFPM2 ZNF296 ZP1

Column: NIHMS1734801-supplement-1734801_Supp_table.xlsx-5A-Embryonic_midbrain_nucleus_neurons
Caption: at WiCell confirmed normal karyotype of all donor lines. Donor meta-data are included in **Supplementary Table 1A**
Genes (143): A1BG ABCA13 ADAD2 ADGRF3 ALLC ATP7B BHLHA15 BPIFA3 BPIFB2 BTNL9 C1QL2 C1QL4 CABP2 CAMP CASZ1 CDCP1 CDK15 CELA2A CELA3B CFI CHRNB4 CLDN17 CLEC1A CLEC7A CRACR2A CTSE CXCL13 DACH2 DCX DKK1 DNAJC22 DPYSL3 DUOX2 ECEL1 ECT2L EMX2 ESRRB ESRRG F11 FAM131C FAM163A FAM170A FAM50B FBLIM1 FMO4 GABRR1 GARIN2 GARIN3 GCKR GFRA3 GIPR GLIPR2 GPAT2 GPC2 GPR132 GPR139 GPR143 GPR156 HAS3 HEATR9 HOXA1 HOXD11 HS3ST3B1 IGFBP5 IGLON5 IKZF3 ISL1 JSRP1 KCNJ5 KCP KERA KRT19 KRT20 KRT39 LHX4 MATN3 MEIOC MEP1A MGAM MICALL2 MIXL1 MORC1 MSGN1 MYO1A NAT2 NEFL NKX6-1 NPFFR2 NT5C1A NTF4 NXF3 PHOX2A PHOX2B PIRT POU4F1 POU4F2 PPP1R1C PRPH PRSS41 PTCH2 PTGDR2 PTGER2 PVALB RDH8 RNF207 RP1 RPRM SACK1B SACK1H SAMD10 SEMA3D SERINC4 SERPINB7 SFRP4 SIAH3 SIM2 SLC18A1 SLC18A3 SLC25A41 SLC28A3 SLC2A7 SLC5A7 SLCO5A1 SLITRK6 SNCG STYXL2 TBX20 TERB1 TES TMC2 TNFRSF13B TPH1 TRAF3IP2 TRIM36 TRIM71 TTC22 TTLL10 TTLL8 USP26 UTS2B WDR72 WDR86 ZNF250

Column: NIHMS1734801-supplement-1734801_Supp_table.xlsx-5A-endothelial_mural
Caption: at WiCell confirmed normal karyotype of all donor lines. Donor meta-data are included in **Supplementary Table 1A**
Genes (141): ABCC9 ACE2 ACTA2 ACTC1 ACTG2 ACVRL1 ADAMTS14 ADCY4 ADGRF5 ADGRL4 ALX1 ANGPT2 ANXA3 AOC3 APLN APLNR APOLD1 ARAP3 ARHGEF5 ASPN ATP13A5 BCL6B BMX CA4 CASQ2 CAV1 CAVIN1 CCDC141 CCM2L CD40 CD69 CD93 CDH5 CLDN5 CLDN6 CLEC14A CPB1 CRIP1 CTSW CYTL1 CYYR1 DES ECSCR EDN1 EFCAB3 EHD2 EMCN ENG ENPEP EPHX3 ERG ESAM ETS1 FAM124B FAS FHL5 FLT1 FN1 FOXF1 FOXQ1 FOXS1 GBP5 GIMAP1 GIMAP4 GIMAP8 GJA4 GPER1 GPR20 HIGD1B HMCN1 HSPB2 HSPB7 ICAM2 IFI44 IGFBP7 IL27 IL2RG ITGA1 ITM2A KCNJ8 KCNMB1 KDR LCN2 LIPC LMOD1 LSR MGP MMRN2 MUSTN1 MYCT1 MYH11 MYL9 MYOCD NIBAN1 NOSTRIN OCLN OSMR P2RX1 PAQR5 PCDH12 PECAM1 PGLYRP1 PLA2G2F PTPRB REM1 RERGL RGS5 ROBO4 SAMD9L SCARF1 SCGB3A1 SERPINE1 SH3TC1 SHE SIGIRR SLC16A4 SLC19A3 SLC38A11 SLC38A5 SLC52A3 SLFN5 SOX17 SOX18 SOX7 SPO11 STAP2 SYT15 TAGLN TEK THSD1 TIE1 TINAGL1 TM4SF1 TMEM154 TMEM252 TNFSF10 UNC45B USHBP1 VSIG2 VWF WFDC1

Column: NIHMS1734801-supplement-1734801_Supp_table.xlsx-5A-Hypothalamic_Dopaminergic_Neurons
Caption: at WiCell confirmed normal karyotype of all donor lines. Donor meta-data are included in **Supplementary Table 1A**
Genes (143): ABHD12B ACER1 ACTBL2 ADGRG2 AGR2 AGXT2 ALDH1A3 ASB14 ATP1B4 AWAT2 BAIAP3 BRS3 C3 CA1 CACNG5 CCDC169 CCDC33 CD2 CD80 CDHR2 CHODL CHRDL2 CLDN9 CPB2 CPN1 CRYGA CSRP3 CXCL17 CYP27B1 DCST1 DGKK DLX1 DNAJB13 DPEP2 DPPA2 DTHD1 ECEL1 ESR1 ETNPPL FAM229A FCMR FNDC11 GABRQ GAL GALNTL5 GHRH GIPC3 GLRA1 GNB3 GNGT2 GPR101 GTSF1 HAAO HHIPL2 HIGD1C HNF1B HS3ST6 IKZF3 IL17RB IL21 INSM2 JPH2 KCNV2 KISS1 KLHL41 KRT20 KRT23 KRT27 KYNU LANCL3 LIPI LYPD4 M1AP MEIG1 MEOX2 MGAT4D MMP25 MSMB MTNR1A MUC13 NAT1 NEK5 NKPD1 NMBR NMUR2 NOXA1 NPY2R NR0B2 NRL OPN1MW OPN5 OTOP3 PELI3 PFN3 PKD1L2 PLA2G4D PNLIPRP2 PODNL1 POMC PRLHR PRR19 PTPRQ RASAL3 RBP3 REC8 RGS9BP RSPH6A SACK1A SEC31B SELP SERPINA7 SERPINB5 SH2D1A SHISAL2B SLC12A3 SLC30A8 SLC5A9 SMIM5 SPATA46 SPATA9 SPMIP8 SPTLC3 STMND1 STRC SYCE1L SYCN TAC1 TEX22 TH TM4SF4 TMIGD1 TNS4 TPTE TRIM14 TRPC5OS TSPO2 TTC23L TTC29 TXLNB USP9Y VWA5B1 ZFP92 ZNRF4

Column: NIHMS1734801-supplement-1734801_Supp_table.xlsx-5A-Hypothalamic_GABAergic_Neurons
Caption: at WiCell confirmed normal karyotype of all donor lines. Donor meta-data are included in **Supplementary Table 1A**
Genes (132): AANAT AGRP APOA2 AREG ARG1 ARHGAP36 ARHGAP6 ASCL3 ATP2C2 B4GALNT2 BAIAP3 BEST1 BPIFA2 BPIFB1 BPIFC BRS3 BSX BTG4 BTLA CCKAR CD5 CD70 CDH15 CELA3A CGA CITED1 COL6A5 CSN3 CSRP3 CYP19A1 DDX4 DEUP1 DGKK DHRS9 DIO1 DNAJB7 DPEP3 ECEL1 EQTN ESR1 ESYT3 FABP2 FAM162B FEZF1 FLACC1 FNDC9 FOXR2 FREM3 GAL GALR1 GATA4 GLIPR1 GPR101 GPR119 GPR179 GPR50 GPR52 GSC IGSF1 IL5 IQCF5 KIF12 KLF14 KLK15 KRT4 KRTAP3-1 LAMB3 LCN9 LMNTD1 LTB LY6G5C MB MC3R MIXL1 MRAP2 MS4A3 NEIL2 NGB NHERF4 NLRP14 NMRK2 NPFFR2 NPW NSUN7 NTS OMP P2RX5 PDZD9 PGPEP1L PNLIPRP2 POMC PPM1M PPP1R17 PRDM12 PRDM13 PRLR PRR29 RASEF REC8 REG4 RGN RNF183 RRAD RXFP2 SCGN SCN5A SERPINB11 SERPINB7 SHISAL2B SIX6 SLC12A1 SLC17A3 SLC22A7 SLC38A8 SPRR1A ST6GALNAC1 STK26 STPG2 SULT1B1 TAAR2 TBX19 TGM7 TMEM89 TOPAZ1 UPK1B USH1C USP26 VAX1 WFDC5 WNT2B ZP1 ZSCAN25

Column: NIHMS1734801-supplement-1734801_Supp_table.xlsx-5A-Hypothalamic_Glutamatergic_Neurons
Caption: at WiCell confirmed normal karyotype of all donor lines. Donor meta-data are included in **Supplementary Table 1A**
Genes (143): ABCG8 ABHD12B ADRA2B AGXT ARG1 ART4 ATP6V1G3 B4GALNT2 BHMT2 BPIFC BSPH1 BSX C2CD4D CARTPT CCDC27 CD3D CDC50B CDH15 CFI CFTR CIMIP4 CLEC12B CPB1 CSNK2A2IP CST8 CTRB1 EFCAB3 EOMES EPS8L3 ESPNL ESYT3 FABP2 FAM170A FEZF1 FGL1 FLACC1 FOXN4 GABRR3 GATA4 GBX2 GHRH GHRHR GIMAP7 GJB3 GLB1L3 GNRH1 GPHB5 GPR132 GPR149 GPR171 GRID2IP GTF2A1L H1-8 HCRT HMGB4 HSD17B2 ISL2 KCNA10 KCNMB3 KLK4 KNCN KRT13 KRT84 KRTDAP LHB LHFPL1 LRRN4 MARCO MEP1A MSGN1 MSLN MTNR1A MYL2 MYL7 MYMK NGB NMS NPVF NR0B1 NR5A1 OMP OTUD6A PAH PARPBP PDCL2 PLSCR5 PMCH POMC PPP1R17 PPP1R3A PRDM13 PRLHR PRR19 PRR30 PUDP QRFP RAB25 RAG2 RGS16 RIMS4 RPH3AL RSPH14 SATL1 SDR9C7 SERPINB11 SH2D4B SHOX2 SIX6 SLC17A6 SLITRK6 SMIM22 SOHLH2 SPACA4 SPAG11B SPMIP9 SPO11 SPRR1A STPG2 SYNPO2 SYT8 TBX19 TEX28 TM4SF20 TM4SF4 TMEM239 TMEM270 TMPRSS11D TMPRSS12 TMPRSS6 TTC23L UCN UCN3 USH1C VAX1 VGLL2 VIPR2 VSIG1 WFDC5 WFDC9 WNT9B XKR9 ZIC1 ZIC2

Column: NIHMS1734801-supplement-1734801_Supp_table.xlsx-5A-interneurons
Caption: at WiCell confirmed normal karyotype of all donor lines. Donor meta-data are included in **Supplementary Table 1A**
Genes (147): ABTB3 ADAMTS8 ADARB2 ADPRHL1 ADRA1A ADRA1B AKAIN1 ALKAL2 APBB1IP APOC4 AQP5 ARX ATP12A BAIAP2L2 BMP3 BPIFB6 BTN2A2 CAV3 CCDC178 CCDC68 CCDC85C CCK CCNE1 CD164L2 CD96 CHRNA2 CHRNB4 CIMAP2 CLNK CLRN1 CNR1 COL14A1 COL19A1 CORO6 CORT COX6A2 CPLX3 CRH CRHBP CXCL14 DHRS7C DLX1 DLX2 DLX5 DMRT2 EGLN3 ELFN1 ERBB4 ETV2 EYA4 FFAR1 FGF11 FKBP6 FREM1 FRMD7 FUT2 GAD1 GAD2 GRHL3 GRPR GRXCR2 GYS2 HAPLN1 HOXD1 HPSE HRH2 HTR3A HTR3B IGF1 IL12RB2 IL5 KCNAB3 KCNC1 KCNC2 KCNIP1 KCNMB2 KCNQ4 KCTD12 KIAA1217 KLF14 KRT5 KRT73 KRT81 LMOD3 LRRC38 MAGEA10 MBD3L1 MESP1 MKRN2OS MYADML2 MYBPC1 MYH13 MYH4 MYH8 MYL1 NDNF NECAB1 NETO1 NGF NPAS1 NPY NR1H4 NR2E1 NRIP3 NRTN NTMT2 OPRD1 OXTR PDE11A PDE5A PNOC PTPRM PVALB RAG2 RARRES1 RBP4 RELN RGS12 RPP25 RSPH6A RXFP1 SCGB1A1 SEMA3C SHISA9 SIAH3 SLC2A13 SLC32A1 SLC6A1 SP8 SPX STAC2 SULT1E1 SYNPR SYT8 TIPE3 TMEM202 TMEM213 TNNT1 TUBA8 UBASH3B UTS2R VIP VSTM2A WIF1 WNT16 ZBTB16 ZMAT4

Column: NIHMS1734801-supplement-1734801_Supp_table.xlsx-5A-Medium_Spiny_Neuron
Caption: at WiCell confirmed normal karyotype of all donor lines. Donor meta-data are included in **Supplementary Table 1A**
Genes (148): ABI3 ABRA ACTN1 ACTN2 ACVR1C ADAMTS3 ADCY5 ADORA2A ANKRD33 ANKRD63 ANO2 ANO3 ARHGAP10 ARPP21 ASB11 BAIAP2 BCL11B BICRA C1GALT1 C6 C7 CAMK4 CBR3 CD27 CD3E CD4 CHAD CHRM4 CKM CLDN2 COCH COL4A3 CPNE5 CSF2 CYP2S1 DACH1 DAZL DCLK3 DGAT2 DGKB DLX6 DRD1 EPM2A EPO EPOR ERCC6L FGF3 FOXO1 FRRS1 FUT1 GABRD GNAL GNG7 GPR155 GPR18 GPR6 GPR88 GPRIN3 GPX6 GSG1 GUCY1A1 HPCA HTR1B HTR1D IDO1 IL13 IL17RC IL6 INF2 INHBA ITGA5 ITGA9 KCNA4 KCNAB1 KCNIP2 KCNJ4 KCNQ1 LCOR LINGO3 LRRC10 LRRC10B LRRK2 MCTP1 MEIS2 MGAT5 MME MPL MPZ MYO3B NEB NEXN NGEF NGFR NT5E PDE10A PDE1B PDE7B PENK PHACTR1 PHEX PPP1R1B PRIMA1 PRSS2 PTGFR PTPN7 RAPSN RARB RASD2 RASGRP2 RETN RGS20 RGS7BP RGS9 RNF17 RUNX1 RXRG SCN4B SCUBE3 SERPINA9 SH3RF2 SLC22A1 SLC22A2 SLC35D3 SMPD3 SOWAHA SPATA1 SPATA2L SPINK1 SPINT1 SSTR5 STK32A STRIP2 STRN SYNC SYNDIG1L SYT2 SYT6 SYTL5 TAGAP TBC1D8 TCP11 TESC TIAM2 TMEM158 TMEM170A TMEM200B TTC7A WNT2

Column: NIHMS1734801-supplement-1734801_Supp_table.xlsx-5A-microglia
Caption: at WiCell confirmed normal karyotype of all donor lines. Donor meta-data are included in **Supplementary Table 1A**
Genes (125): AADACL2 ABCC3 ADGRE1 ADRB2 AIF1 ANGPTL7 C1QA C1QB C1QC C3AR1 C5AR1 CASP4 CASS4 CCL2 CCL24 CCL3 CCL4 CCL5 CCR1 CCRL2 CD14 CD163 CD180 CD200R1 CD48 CD53 CD68 CD79B CD86 CLEC4D CLEC6A CRYBA4 CSF1R CSF3 CTSC CTSS CX3CR1 CXCL1 CXCL10 CXCL2 CXCR3 CYBB CYSLTR1 CYTH4 EPSTI1 F13A1 FAM167B FBP1 FCER1G FCGR2B FCGR3A FCRL1 FOLR2 FPR1 GDF15 GNA15 GPR183 GPR34 GPR65 GPR84 HCAR2 HCLS1 HPGDS IFNB1 IGSF6 IL10RA IL16 IL1A IL1B IL1RN IL21R IRAG2 ITGAM ITGB2 KLRD1 KMO LAPTM5 LILRA5 LTC4S LY86 LYL1 LYVE1 MMP13 MPEG1 MRC1 MS4A7 MSR1 MYO1F NCF1 NCF4 NCKAP1L NLRP3 OAS2 P2RY12 P2RY13 P2RY6 PLD4 PLEK PON1 PTAFR PTPN18 PTPRC RAC2 RGS1 RGS18 RHOH SCIMP SELPLG SLAMF6 SPI1 STAB1 SUSD3 TBXAS1 TFEC THEMIS2 TIPE2 TLR2 TLR7 TLR8 TMEM221 TNF TNFSF18 TREM2 TYROBP WAS

Column: NIHMS1734801-supplement-1734801_Supp_table.xlsx-5A-Neural_Progenitors
Caption: at WiCell confirmed normal karyotype of all donor lines. Donor meta-data are included in **Supplementary Table 1A**
Genes (143): ANKLE1 ARHGAP11A ARHGEF39 ASF1B ASPM ATP6V1G3 AURKB BIRC5 BPIFB3 BUB1 BUB1B CCNA2 CCNB2 CCNF CDC20 CDC25C CDC45 CDCA2 CDCA3 CDCA5 CDCA8 CDK1 CDKN3 CELA3A CENPA CENPE CENPF CENPH CENPI CENPK CENPP CEP55 CHRND CKAP2 CKAP2L CKS1B CKS2 CLSPN CORIN CRABP2 DBX1 DEPDC1 DKK2 DLGAP5 DPEP3 DSCC1 ECT2 EFCAB11 EME1 ESCO2 ESPL1 EXO1 FBXO5 FFAR1 FIGNL1 FLACC1 FOXM1 GEN1 GRAP2 GTSE1 H2AC11 H2AC4 H2AC8 H2BC3 H3C1 H3C10 H3C2 H3C3 H3C4 H3C8 H4C6 HMGB2 HMMR IGF2BP1 IQGAP3 KIF11 KIF14 KIF15 KIF18A KIF18B KIF20A KIF20B KIF23 KIF24 KIF2C KIF4A KNSTRN KRT4 LCN9 LRR1 MASTL MELK MFNG MIS18BP1 MKI67 MSX2 MXD3 NCAPG NCAPH NDC80 NEIL3 NEK2 NEUROG1 NEUROG2 NKX3-2 NSL1 NUSAP1 OIP5 PBK PCLAF PIF1 PIMREG PLK1 POLE PRC1 RAD54L RRM2 RSPO2 SGO1 SHCBP1 SKA1 SPAG11B SPC24 SPC25 SPDL1 TACC3 TEAD2 TK1 TM4SF20 TMPRSS12 TMPRSS4 TNIP3 TOP2A TPTE TPX2 TROAP TTK TUBA1C TYMS UBE2C UHRF1 WNT8B ZBTB42

Column: NIHMS1734801-supplement-1734801_Supp_table.xlsx-5A-Neuroblasts
Caption: at WiCell confirmed normal karyotype of all donor lines. Donor meta-data are included in **Supplementary Table 1A**
Genes (139): ABCC12 ADH4 AKNAD1 AMBN AMH ARID3C ART4 ATP6V0D2 BARHL1 BARHL2 BHLHE23 BNC1 BPIFA2 C1QL1 CCDC178 CCDC187 CCDC27 CD8A CES4A CHRND CLDN17 CLEC3A CLRN2 CPVL CTSE CXCR6 DKK1 DNAJC22 DPYS DRAXIN DSG3 DYTN EBF1 EBF3 EMX2 EOMES FOXD2 FSCN2 G6PC2 GABRR3 GATA4 GLB1L3 GLIPR1L2 GNAT3 GNB3 GPC2 GPHB5 GPRC6A GRAP2 H1-8 HABP2 HOXA1 HOXD11 HOXD13 IAPP IGFBPL1 IL21 IL22RA1 IL5 INSRR IQCF5 IRX1 IRX3 ISLR2 KIF26A KLHL35 KLK4 KRT13 KRT5 LHX1 LHX5 LHX9 MARCO MB MIXL1 MMP7 MROH2B MYL2 MYLK4 MYOD1 NEUROD4 NEUROG3 NHLH1 NHLH2 NKX6-1 NKX6-2 NLRP14 OLIG3 ONECUT1 ONECUT2 PAH PGK2 PHF21B PITX2 PLSCR5 POSTN POU4F1 PPP1R3A PRSS33 PRSS38 PUDP RAB25 RP1L1 SCNN1G SDR9C7 SHOX2 SIM2 SLC17A2 SLC17A4 SLC2A7 SLC6A14 SOX11 SOX4 SPATC1 SPNS3 TAL1 TAL2 TBX19 TCF7L2 TEAD4 TEX28 TFAP2B TFAP2D TGM7 TMC2 TMEM213 TMEM225 TMEM239 TMPRSS13 TNK1 TREH TRIM10 TRPV5 TTC24 UBASH3A UNCX USH2A WFDC9 ZP1

Column: NIHMS1734801-supplement-1734801_Supp_table.xlsx-5A-Oligodendrocyte_Precursor
Caption: at WiCell confirmed normal karyotype of all donor lines. Donor meta-data are included in **Supplementary Table 1A**
Genes (135): ADAM12 ADAMTSL3 AFAP1L2 AFDN ANGPTL1 ARHGAP31 ASCL1 ASPSCR1 ATP6V1G3 B3GNT7 BCAN BCAS1 BEX3 BMP4 BRICD5 BSX C1QL1 CACNG4 CALCRL CARMIL1 CARMIL3 CASKIN2 CAV1 CCND1 CHST3 CHST5 CHST7 COL16A1 CSPG4 DCT DMC1 DUSP9 E2F8 EMID1 EOMES ETV4 FAM89A FBXO43 G0S2 GALNT3 GAREM1 GAREM2 GPNMB GPR17 GRID2IP GRK2 GRK3 GSAP GSX1 GUCY2F H1-8 HIKESHI INTS6L ITPR2 KCNIP3 KCNJ16 KMT5B KMT5C KNL1 KRT1 LAD1 LHFPL3 LY6G6D MATN1 MATN4 MEOX1 MIA2 MIGA1 MIGA2 MMP15 MMP2 MOV10L1 MYLK3 NAXD NDUFAF8 NEU4 NKX2-2 NMRK2 OLIG1 OLIG2 PCDH15 PDGFRA PLLP PMEL PRKG2 PRR11 PRRX1 PRUNE1 PSTPIP2 PTPRZ1 RBPJL RGCC RLBP1 RNF43 S100A1 S100A16 S100A3 S100A4 SAPCD2 SCEL SCRG1 SELENOF SELENOH SELENOI SELENOK SELENON SELENOT SELENOW SEMA3D SH3BP4 SHC4 SLC36A3 SNX22 SNX9 SOX10 SOX3 SOX6 SOX8 SPOUT1 SPRY1 SPRY4 SUSD5 TCF19 TEPSIN TMEM100 TMEM200B TMEM255B TNFRSF11B TNR TRDN TWNK UBASH3A VCAN XYLT1 ZCCHC24

Column: NIHMS1734801-supplement-1734801_Supp_table.xlsx-5A-Oligodendrocytes
Caption: at WiCell confirmed normal karyotype of all donor lines. Donor meta-data are included in **Supplementary Table 1A**
Genes (136): ACY3 ADAMTS4 ADAMTSL4 ANKUB1 ANLN ARHGEF10 ARSG ASPA ATP10B BCAS1 BFSP2 CD82 CDH19 CERS2 CLDN11 CLDN14 CMTM5 CNP CPM CRYAB CYP27A1 DOCK10 EFHD1 ELOVL1 ELOVL7 ENPP2 ENPP6 ERBB3 ERMN EVI2A FA2H FRMD8 GAL3ST1 GALNT6 GAMT GAREM1 GAREM2 GJB1 GJC2 GJC3 GLTP GNG8 GPR37 GPR62 GRB14 GRK2 GSN HAPLN2 HIKESHI HOXA4 HOXA7 HOXB8 HOXD1 HOXD8 IL12RB1 IL23A INSC INTS6L ITGAD ITGB4 KCNK13 KLK6 KMT5C LITAF LPAR1 LY6G6D MAG MAL MBP MIA2 MIGA1 MIGA2 MOBP MOG MRPL58 MYO1D MYRF NAXD NDUFAF8 NINJ2 NIPAL4 NKX6-2 OPALIN OPN4 PDE8A PDLIM2 PKD2L1 PLA2G4A PLAAT3 PLEKHG3 PLEKHH1 PLLP PLP1 PLS1 PLXNB3 PPP1R14A PRR5L PRUNE1 RAB37 RHOG S100B S1PR5 SEC14L5 SELENOF SELENOI SELENOK SELENOM SELENOO SELENOP SELENOS SELENOT SELENOW SGK2 SLC34A3 SLC44A1 SLC45A3 SLC5A11 SLPI SMCO3 SNX33 SP7 TLL2 TMBIM1 TMEM125 TMEM278 TMEM63A TNFAIP6 TNNI1 TPRN TRH TSPAN15 TSPAN2 TST TTYH2 TWNK UNC5B

Column: NIHMS1734801-supplement-1734801_Supp_table.xlsx-5A-Oxytocin_and_Vasopressin_Expressing_Neurons
Caption: at WiCell confirmed normal karyotype of all donor lines. Donor meta-data are included in **Supplementary Table 1A**
Genes (139): ADGRF3 ADH7 AMELX AMPD1 ANGPT1 ANKRD2 ANO7 APOA2 AREG AVP BCO1 BEST2 BST1 BTC CAPRIN2 CCKAR CCR10 CD109 CD5 CD8A CELA1 CIBAR2 CLEC18A CLEC3A CNGA3 COL10A1 COL6A5 COX7A1 CPA4 CPB2 CPLANE2 CYP11B1 DAPL1 DCT DISC1 DMKN DNAH8 DNAJC22 EPS8L1 EQTN ESR2 F12 FABP6 FCMR FEZF1 FGF7 FIGN FKBP11 FOSL2 FTCD FUT7 GARIN2 GFRAL GLP1R GNAT1 GNAT2 GPR101 GPR119 GPX3 GSC HABP2 HEBP2 HOGA1 HOXB1 HRH1 IFNE INSM2 KBTBD12 KCNA5 KLHL30 KRT27 KRT28 KRT7 LTB LY75 MAGIX MAP3K19 MAPKAPK3 MCUB MDFIC MEIOC MEOX2 MMEL1 MORN3 MRAP2 MROH7 MYH15 MYL7 NAA11 NNMT NOG NUP210L NXF3 OPRK1 OTP OXT PARP4 PCSK1 PDYN PKIB PLPP4 PODNL1 PROK2 PTGER4 RAD21L1 RESP18 RGN RHO RNF183 RRH RSPO4 RTL9 RUFY4 RXFP3 SERPINE3 SHISAL2A SIM1 SLC12A1 SLC13A1 SLC1A7 SLC36A3 SLC44A3 SMIM3 SNX31 SPAM1 STK31 STK32A SUCNR1 SUGCT SULT1B1 SUSD1 TEX38 TNFRSF13B TNFRSF9 TPO TRPA1 TYRP1 UPK3A WDR64

Column: NIHMS1734801-supplement-1734801_Supp_table.xlsx-5A-pyramidal_CA1
Caption: at WiCell confirmed normal karyotype of all donor lines. Donor meta-data are included in **Supplementary Table 1A**
Genes (146): ACKR2 ACTR3B ADCY9 ADRA1D AK5 ALOX12B ANKRD33B ANKRD7 ATP2B1 B3GNT8 BAIAP2L1 BHLHA9 BHLHE22 C2CD4B CALHM2 CAMKV CDS1 CHRD CHRM1 CHST9 CLCNKA CNKSR2 COQ8A CPNE6 CPNE7 CPNE8 CRYM DDN DGKG DIO3 DKK3 DOCK4 DRD5 EPHA6 ERICH5 EVC2 FAM131A FEZF2 FIBCD1 GABRA5 GALNT17 GALNT9 GJD3 GLT8D2 GPR151 GPR161 GPR22 GPR25 GPR63 GREM1 GRHL1 GRIA1 GRIN2A GRP HPCA HTR4 ICAM5 INHBB INKA1 IQGAP2 ITGBL1 ITPKA JPH1 KCNG1 KCNG2 KLK7 KLK8 KRT79 LCT LEFTY1 LHFPL1 LMO1 LMO7 LPL MAL2 MAS1 MATN2 MICAL2 MPPED1 MST1R MYO5B NDST4 NEUROD2 NEUROD6 NPR3 NPTXR NR3C2 NR4A3 OCIAD2 PCDHGC5 PDE1A PGAM2 PKP2 PLXNA1 POPDC1 POPDC3 PPP4R4 PRKCG PRLH PTK2B PTPRCAP RAB26 RAB38 RASAL1 RASGRP1 RASL10A RASL11B RAVER2 RETNLB RGS14 RIN1 RPRML RTN4RL1 RTN4RL2 RUNX2 SEMA3E SERTM1 SHISA6 SLC17A7 SLC26A4 SLC2A9 SLC9A2 SLC9A4 SLIT3 SPACA4 SPINK8 SSTR3 SSTR4 ST6GALNAC5 STUM TACR2 TAFA1 TAMALIN TANC1 TBATA THPO THSD4 TNFRSF25 TRPC4 VEGFD WASF1 WFS1 WIPF3 WNT2 ZBTB18 ZDHHC23

Column: NIHMS1734801-supplement-1734801_Supp_table.xlsx-5A-pyramidal_SS
Caption: at WiCell confirmed normal karyotype of all donor lines. Donor meta-data are included in **Supplementary Table 1A**
Genes (139): A2ML1 ACTRT2 ADAMTS13 ALLC ANKRD34C ARHGAP15 ARHGAP25 ARR3 ASB11 ATP1A1 BARX2 BLNK CATSPERZ CAV3 CCKBR CD7 CLDN22 CPA6 CPLX3 CPNE9 CYP11A1 CYP4B1 DACT2 DKKL1 DTL DUSP14 EMX1 ESPNL ETV2 EXPH5 EXTL1 FAP FGF5 FHL2 FRZB GCNT4 GK2 GLP2R GOLT1A GPHB5 GRM2 HERC6 HKDC1 HS3ST2 HSPB3 IGFBP6 IGFN1 IL12A IL17RA INHBE IPCEF1 KASH5 KCNF1 KCNH3 KCNH5 KCNJ4 KCNK4 KCNS1 KCNV1 KRT12 LAMP5 LMOD3 LRG1 LY6D LYZL4 MACC1 MAEL MAPK13 MAS1 MEF2C MEI1 MLIP MS4A15 MYBPC3 MYH3 MYL4 MYO5C NECAB3 NEU2 NEUROD2 NKX3-1 NKX3-2 NPC1L1 NPTX1 NRN1 NTN5 NUGGC NXPH3 OCM OSBPL1A OSTN OTOP2 OVOL2 PAMR1 PAX4 PCDHGC5 PCSK9 PLB1 PNLIPRP1 PPARG PRSS16 PRSS22 QTMAN RAD51AP2 RASL10A RASL11B RNF39 RXFP2 SATB2 SDR9C7 SEC16B SERPINB8 SLC17A7 SLC30A3 SLCO4C1 SPINK13 SPMAP2 STAT4 STX1A SULT2B1 SV2B SYTL1 TBR1 TBX22 TCAP TGM3 TIAM2 TMEM132D TMEM215 TNMD TNNC1 TSKS TTC9B UCN USP43 VIPR1 WNT10A WNT9A ZAR1L

Column: NIHMS1734801-supplement-1734801_Supp_table.xlsx-5A-Radial_glia_like_cells
Caption: at WiCell confirmed normal karyotype of all donor lines. Donor meta-data are included in **Supplementary Table 1A**
Genes (144): A2M ADGRV1 ALDH1L1 ALPL ARHGEF39 ASPM AURKB BIRC5 BRIP1 BUB1 CCDC190 CCDC60 CCNB3 CD36 CDC20 CDC25C CDCA3 CDCA5 CDCA8 CDK1 CELSR1 CENPF CENPN CEP55 CFAP100 CGA CKAP2 CKAP2L CKS2 CLDN19 COL22A1 COL2A1 CRIPTO CYBRD1 CYP26B1 DEPDC1 DIO1 DLGAP5 DNAJB13 DPEP3 DSCC1 DYTN EDNRB ERBB2 FABP7 FCRL5 FGFBP3 FGR FOXB1 FOXD4 FREM2 FSHB FZD2 FZD9 G6PC2 GCM1 GDPD2 GHRHR GLIPR1L2 GPRC6A H3C8 HAS2 HES5 HMGB2 HMGB4 HMMR IQGAP3 ITGA2 ITGB5 KCNE5 KIF11 KIF15 KIF18A KIF18B KIF20A KIF23 KIF2C KIF4A KNSTRN KRT81 LHCGR LIPG LRP2 LRR1 LXN MDFI MELK MGST1 MROH9 MYOZ3 NCAPG NDC80 NEK2 NKX2-4 NKX2-8 NRARP NTN1 NUF2 NUSAP1 OIP5 P2RX6 P4HA3 PAX3 PBK PCLAF PHGDH PIF1 PIMREG PIPOX PLK1 PRC1 PRSS35 PTX3 RDH8 REG4 RIBC2 RNF148 SGO1 SH2D4A SHISA3 SKA1 SKA3 SLC17A4 SPC24 SPC25 SPDL1 SULF1 TEAD3 TK1 TLR9 TMEM270 TNC TNNT3 TOP2A TPX2 TROAP TRPV5 TSPAN18 UBE2C VCAM1 VEPH1 VIM WFDC5 XCR1

Column: NIHMS1734801-supplement-1734801_Supp_table.xlsx-5A-Serotonergic_Neuron
Caption: at WiCell confirmed normal karyotype of all donor lines. Donor meta-data are included in **Supplementary Table 1A**
Genes (133): AADAT ABCA13 ABLIM3 ACOT12 ADRA1B AIRE ANKRD1 ANO9 ARL10 ASB5 C2CD4D CABP5 CALCR CCDC116 CCDC70 CFAP57 CHGB CIMIP2A CITED1 CNTNAP3 CPA3 CRB1 CRYBA2 CRYBG1 DDC DMRT2 DNAJC12 DPYSL3 DUOX1 DUSP4 EN1 ESM1 ESRP1 FAM184A FAM228A FERMT1 FEV FGA FGD5 FGF11 FMO4 FPR2 FSD2 GATA2 GATA3 GCH1 GCHFR GDF6 GPR173 GPR21 GPR39 GUCY2F GZMM HCRTR2 HMX2 HMX3 HNF4G HS6ST2 HSD17B1 HTR2B IFNE IL5RA JADE3 L3MBTL4 LMX1B LRP2BP MAOA MGAT4C MKRN3 MORC1 MOV10L1 MUC2 MUC5AC MYOM3 NAA11 NT5C1B NXNL2 NXPH4 OAS3 ODF4 OTP PABPC5 PAPLN PATE2 PBX3 PCDHAC1 PCSK5 PFKFB1 PKHD1 PKLR PNLDC1 PNMA5 PTGER3 QPRT RAB25 RFX8 RPS6KA6 RUFY4 SEC14L4 SH2D1A SH2D4B SLC12A3 SLC16A10 SLC17A8 SLC18A1 SLC22A3 SLC24A1 SLC6A14 SLC6A4 SOX1 SOX14 SPMAP2L SPP2 ST8SIA2 STAG3 STK32B TCF23 TDRD1 TECRL TMCO5A TMEM269 TMEM40 TPH2 TRIB3 TRIM10 TRIM67 TRPA1 TRPV6 XRRA1 ZBTB37 ZFP42 ZFP57 ZMYND15

Column: NIHMS1734801-supplement-1734801_Supp_table.xlsx-5A-Striatal_Interneuron
Caption: at WiCell confirmed normal karyotype of all donor lines. Donor meta-data are included in **Supplementary Table 1A**
Genes (139): ABRA ACADS ADAMTS5 ADGRG6 AFM AGMAT AKAIN1 AMMECR1 ANGPT4 AQP1 AURKA BICRA BLM BTN2A2 C1GALT1 C7 C9 CCR7 CD3E CD6 CHAD CHAT CHRM2 CKM CLDN2 CLDN3 CNDP1 COL19A1 COL4A3 COX6A2 CRABP1 CRLF1 CRTAC1 CSF2 CYGB CYP26A1 DNASE1 EGFR EPHA1 EPM2A F11 F2 F7 FIBIN FRRS1 FUT1 G6PC1 GAD1 GALNT14 GALR1 GDNF GJD2 GNA14 GPR18 GPR83 HAPLN1 HHAT HHIP HS3ST2 IGFBP4 IL10 IL13 IL1RAPL2 IL4 IL6 INSRR KCNJ12 KCNQ1 KIRREL1 KIT KRT15 LAMB1 LGI1 LGR5 LHX6 LHX8 LIF LRRC38 LTA LURAP1 MAFB MC4R MEGF11 MOXD1 MPL MPZ MRAP MSTN NEB NGF NGFR NKX2-1 NOS1 NPY NRTN NTRK1 NXPH1 NXPH2 OPN3 PCP4 PDE3A PLEKHD1 PMP2 PPM1L PROKR2 PRSS2 PTGFR PTH2 PTHLH PVALB PYGM RAMP3 RNF17 RORC RPP25 SLC22A1 SLC22A2 SLC5A7 SP9 SPINK1 SST ST18 ST6GALNAC2 STAC STC2 SYNC TACR1 TAGAP TCP11 TGFB3 TINAG TMEM170A TPBGL TRPC3 TSHR TUBA8 WNT1 WNT10A ZNF205

Column: NIHMS1734801-supplement-1734801_Supp_table.xlsx-5A-Vascular_Leptomeningeal_Cells
Caption: at WiCell confirmed normal karyotype of all donor lines. Donor meta-data are included in **Supplementary Table 1A**
Genes (149): A4GALT ABCA9 ACKR5 ADAMTS12 ADH1A ADM AEBP1 ALDH1A2 ALX3 ALX4 ANGPTL2 ANPEP APOD ART4 ASGR1 BGN BMP6 BMP7 C1QTNF1 C1QTNF2 CARMIL1 CCL11 CCN2 CCR9 CEMIP CFH CHP2 COL12A1 COL13A1 COL15A1 COL18A1 COL1A1 COL1A2 COL3A1 COL4A5 COL4A6 COL6A1 COL6A2 COL6A3 COLEC12 COPZ2 CP CPED1 CPXM2 CPZ CTSK CXCL12 CYP1B1 DCN EDN3 EFEMP1 EMILIN1 EMP1 EMP3 ENPP1 EVA1B FAM180A FBLN2 FBLN5 FBLN7 FGFBP1 FKBP10 FMOD FOXC1 FOXD1 GGT5 GJB2 GRK3 GSTM2 GXYLT2 GYPC HCAR1 HIC1 HOXA4 IGF2 IGFBP2 IL13RA2 IL2RA IL31RA IL33 INMT ISLR ITIH2 ITIH5 KCNE4 KDELR3 LAMA1 LAMA2 LAMC3 LEPR LOXL1 LOXL2 LPAR3 LRRK1 LUM MFAP4 MFAP5 MPZL2 MRC2 MRGPRF NID1 NUPR1 OGN OLAH OLFML3 OMD OSR1 PCOLCE PDGFRL PLAC8 PRELP PTGDR PTGDS RANBP3L RCN3 ROR1 SCARF2 SELENON SERPIND1 SERPING1 SLC13A4 SLC16A12 SLC1A5 SLC22A6 SLC6A12 SLC6A13 SNAI1 SOD3 SPHK1 SPP1 SRPX SRPX2 STEAP3 STON1 SVEP1 SYTL3 TBX18 TEPSIN TFPI2 TGFBI TGFBR3 TIMP1 TMEM45A TWIST1 VAMP5 VSTM4 VTN WNT6 ZIC4

Column: NIHMS1734801-supplement-1734801_Supp_table.xlsx-5B-Astro1
Caption: at WiCell confirmed normal karyotype of all donor lines. Donor meta-data are included in **Supplementary Table 1A**
Genes (141): A2M AASS ACOT11 ACSBG1 ACSL6 ADHFE1 ADORA2B ALDH1L1 ALDOC AOX1 APOE AQP4 AQP9 ARHGEF26 ASPG ATOH8 ATP1A2 ATP1A4 AXL BCAN BCO2 BDH2 BMPR1B BTBD17 CCDC190 CCDC3 CD44 CDKN2C CES4A CIDEB CLDN10 CNTF CST3 CYBRD1 DBX2 DIO2 EMID1 EMP2 EPHX2 EVA1A EZR FAM107A FAM20A FBXO2 FGFR3 FXYD1 GAL3ST4 GFAP GJA1 GJB2 GJB6 GLDC GLI2 GLUL GPR37L1 GSTM1 HOPX HSPB8 HTRA1 ID3 IFI44 IL15 ISLR LCAT LGI4 LOXL3 LPAR4 LRP4 MGST1 MLC1 MMD2 MR1 MSX2 MYOC MYOZ2 NAPRT NAT8 NCAN NDRG2 NKX2-6 NQO1 NTSR2 NWD1 OAF PAPSS2 PCTP PDK4 PDPN PHGDH PHKG1 PLA2G5 PLA2G7 PON2 PPP1R3C PPP1R3G PRDX6 PREX2 PRRX2 RARRES1 RAX RDH5 RFTN2 RIDA RLBP1 RNASE1 S100A1 S100A3 S100A4 S1PR1 SARDH SCARA3 SDC4 SERPINB5 SERPINF1 SFXN5 SGCA SLC14A1 SLC15A2 SLC1A2 SLC1A3 SLC25A18 SLC25A21 SLC36A2 SLC38A3 SLC39A12 SLC4A4 SLC7A2 SMAD6 SPARCL1 SPATA3 SUCLG2 TFCP2L1 TIMP4 TLR3 TMEM100 TNFRSF19 TRAF3IP3 TTPA TXLNB UCP3 ZCCHC24
